Gene lists read by software from the paper's tables and supplementary files (Rummagene). Names were converted to human gene symbols, whatever the organism studied; row order is not kept.

Genes (7): MSH5, C6orf47, PRB3, WHR1, BAG6, GPANK1, CLIC1
Column: mmc3.xlsx-Table_S1-Unnamed_25

Paper: PMC12396305
